Paper: PMC11730494
Source: Rummagene, which extracts columns of genes from supplementary tables. Genes are given as human symbols even where the study used another organism, and not in the table's order.

Column: 13195_2024_1661_MOESM2_ESM.xlsx-Suppl_Table_2-Unnamed_7
Genes (475): FBH1 STON2 SWT1 OR1K1 OBP2A ETFDH LSG1 ZNF292 TTLL13 MUC16 MDN1 IQCK FOXD4L3 MORN2 OR6S1 PCSK5 UBQLN3 HPSE CLIP3 CCIN VWF IL9 TG ARSG ST6GALNAC6 CD19 POC5 VSX2 CYP11B2 FMNL2 LTF SHKBP1 NKPD1 OC90 MRPL52 TTF2 ALOX12B JUP RPS27 OTOP1 TTBK1 UBE3B CTSB GDPGP1 USPL1 NUP155 CAPN11 ARHGAP33 OR6N1 UNC13D OR6A2 MYH2 ABCC8 CD207 MMAB HOXB13 PSG1 CUBN DAD1 TEAD1 DNAH9 LAMC3 NGFR OR5AN1 ACSBG1 MLF1 KRTAP10-6 RAP1GAP2 C4orf50 CLNK GDF15 ERVW-1 ACP5 DISP3 SPATA31A6 VSX1 OR2AG2 SETD5 TIGD5 GRK4 ZNF233 EYS EXPH5 EMP3 ARHGEF37 DNAAF4 ZNF215 SLC15A4 MATN2 RNF17 FHL5 MCPH1 MYBBP1A CAPN12 MESP2 ATP8A2 EVPL SPATA31F1 ZNF235 DPH1 ADPRM CLEC2A OR4M1 MTAP CATSPERT KDM7A PSG2 UBP1 RFPL4B CHAT LURAP1L WRAP53 USF1 DENND3 OLFML2B SEC63 FBLN2 POMGNT1 CNN2 RIOK2 GPR108 HEATR5A SYNPO2 BRME1 LAMTOR5 RPA4 ADAMTS10 CFAP157 PHGDH LILRB2 SGO2 MAP3K15 POLR1E LUZP2 RNF43 SAXO5 GPR174 VPS37A COL25A1 EDDM3A MTCL1 OR7G1 ZNF268 MYOC ATOSB MUSK MTHFR ZNF225 CD163 TRIML1 FANCB TPM2 NCAPH2 SPATA20 VMO1 ADARB2 NBPF11 KRT40 BRIP1 RNF167 PPP2R2C CHD4 DHX33 DOCK8 DNAJC25 HRCT1 OR2W3 BCKDHA CCDC61 ANKRD62 FAT1 EFCAB5 CACNA1S CAVIN3 DPH6 YIPF2 CHFR IGLL1 BOD1L1 TMEM37 LNX2 ATP2A3 LY75-CD302 GFM1 CASP10 CLCN2 ARHGAP22 RYR1 ACSL1 OR10H3 DNAH5 FRAS1 OR5A1 MEI1 SLC25A47 GLP2R ITGAM STARD13 SPMIP7 ICAM3 TRPM3 TXNDC11 OR13F1 COL6A6 MTMR11 BLM ENG TEK NBPF10 ABCA7 PUS1 OR13H1 TMEM91 EFNA3 YWHAZ NEMP2 SLC2A9 DNASE1L1 DNAI3 COA6 PPM1N IFIT2 STX2 KLK11 RFX1 TRIM22 OR2D3 AQP9 OR52D1 OR4N4 DDX24 CPAP DMPK DHX34 TMEM132C TPTE HS1BP3 WNK2 CIB1 SLC6A5 FAM151B NLRP5 SFTPA2 ZNF787 LRPAP1 MARVELD3 MANEA EIF3K SPATA31G1 GART PRIM2 SYNE1 CHAF1A CLEC2B MZF1 MYH13 NFE2L1 LY75 OR4D1 AKAP6 OR1J4 ZNF469 CCL25 NRTN SGCA ATP10D GALNT9 ENPP3 NEURL4 COQ8B C1QTNF9 HKDC1 GPSM1 SLMAP TRPM6 INSR MUTYH C19orf53 EPPK1 ZBBX CLCNKB FYB1 DNAH2 FARP2 DNAJC25-GNG10 ECI2 UBE2NL PROM1 PABPC1 LAMA1 SIX5 MLXIP BCOR AKR1C8 DCUN1D1 CORIN PEX5 AFDN CYP4F2 FCGBP DDX20 ULK4 CYP11B1 ANKRD16 OAS3 CENPC MUC3A TRPV3 PER3 RILP DACT2 CNTNAP3B IL40 MYO1B GLDC DNAH12 CMTR2 FOCAD ZNF584 STXBP4 PRPF8 HSD17B7 TGM6 PRSS55 PTP4A2 OR2D2 PLEKHG2 ENO3 EIF2AK4 PSAPL1 ETFB IDH3A ARHGAP30 MUC5B SHF PTGFRN TSR1 DYNC2H1 SH3TC1 PHLDB3 GOLGA4 PPIAL4G AADACL3 GP6 AKAP12 HAL CRB2 STAT4 SUSD5 MT1M PRSS12 ALPK2 COL4A1 PSG9 RTN2 SULF2 DDX51 RFPL4A RPGRIP1 KIF17 ZSCAN18 CALCOCO2 MAN2B1 UTRN INHBB GJB7 CALU SMC4 FAM131C RTBDN TUBB6 GPATCH2L DHX40 C1QTNF9B GIPC1 OLFM4 ARSB NDUFA11 ANKRD36C CD163L1 CAMKK1 APOE MYO1D RGS11 HCAR3 MTUS1 ZMAT4 SEMA4B ZNF624 ZNF587 MUC6 MUC4 LXN ZNRF4 INVS ZNF891 ZDHHC2 DST TMIGD2 ANKRD36 CFAP69 P2RX7 NTRK1 OR2AG1 DNAH17 SMYD4 LRRC25 ZNF471 FUT6 PIP4K2A WFS1 CSMD3 OR51B2 TTC21A CSMD1 VAV3 FUT3 SI TNIK OR52E2 SORCS2 ATP11A MCEE TOM1 CCP110 HGFAC ZNF773 AQP7 MYO1C WBP1L ERCC6L SAXO6 ST3GAL1 IGFL4 ORC3 NYNRIN OR10A2 ALOX15B GGT6 ODF2 HTRA3 COL5A3 ANXA11 SMPDL3B APBA1 VPS13A NCF2 RNF213 CLCN6 GPR63 PRDM7 GRIN2C TEX14 PSG6 DCAF12 ZNF846 FBXO41 TCF25 FMO2 GREB1 GALC NCKAP5 MSH3 UBXN6 SACK1D NLRP14 FGF6 AKAP8 ACAP1 SPINK5 SLC7A7 HCCS ZNF112 SMG5 AHNAK2
